Paper: PMC2758172
Source: Rummagene, which extracts columns of genes from supplementary tables. Genes are given as human symbols even where the study used another organism, and not in the table's order.

Column: 281_2009_Article_167.nxml--Official_nomenclature
Caption: was not seen in PBC and other inflammatory liver diseases [69] (see also Table **3**)  Changes in chemokine expression in PBC and PSCnormalIP-10MIGITACCCL21CCL25CCL28CXCL12 (SDF-1)CXCL16CX3CL1 (fractalkine)
Genes (14): CX3CL1 CCL3 CCL20 CCL21 CXCL16 CXCL9 CCL25 CXCL11 CCL2 CXCL12 CCL4 CXCL10 CCL28 CCL5

Column: 281_2009_Article_167.nxml--Abbreviation
Genes (6): CCL21 CXCL9 CXCL10 CCL25 CCL2 CXCL11

Column: 281_2009_Article_167.nxml--Receptor
Genes (7): CXCR3 CXCR6 CX3CR1 CCR10 CCR7 CCR9 CXCR4

Column: 281_2009_Article_167.nxml--Chemokine
Genes (6): CXCL9 CCL28 CXCL16 CCL25 CXCL10 CCL21
